Paper: PMC8703258
Gene lists read by software from the paper's tables and supplementary files (Rummagene). Names were converted to human gene symbols, whatever the organism studied; row order is not kept.

Column: DataSheet1.csv--Symbol
Caption: Click here for additional data file
Genes (52): KDM6B, ANG, DNAI1, DUSP16, SYNGAP1, PIK3CA, ARL14EP, CYP24A1, BAALC, S100A7, ZNF385B, POU2AF1, LBP, SP5, LPIN1, IMMP2L, CD177, CDKL1, NIPAL2, IMMP1L, FAM25C, PLAC8, SNAP23, G3BP1, EFL1, LCE3D, ZNF573, MTFMT, IGFLR1, SEMA4D, CKMT1B, KHDRBS3, APOC1, CLCA4, PRSS22, SPRR1A, IL36A, RAPGEF6, PRDM5, CXCL13, LCN2, CCL18, UNKL, FAM217A, CHI3L1, SPRR2F, IL6, OCIAD2, MZB1, RNF207, MLLT10, CLEC4E

Column: DataSheet1.csv--Symbol_1
Caption: Click here for additional data file
Genes (58): HLA-DQA1, SPIDR, GRAMD4, HIVEP2, ADIRF, CCDC137, MMP12, OSGIN1, ABCA2, DERL3, UBE2S, PI3, DNASE1L3, SLAMF7, SAA1, S100A8, TGM1, SSBP4, COX6B2, SLPI, PIM2, RHCG, CXCR4, CNFN, CLDN7, NFATC2, PDZK1IP1, CD79A, PRSS8, ARMH4, ANKRD18B, IL36G, COX7A1, CCL20, SOD2, IGLL5, PGM3, ECM1, SAMD4A, DUOX2, HDAC11, STRA6, FDCSP, LY6D, CDC42SE2, FXYD3, CPM, TDRP, TMPRSS4, MDGA1, TACSTD2, MARK1, ST6GALNAC2, CLDN4, TMPRSS11E, SPRR2G, TNN, ERO1A

Column: DataSheet1.csv--Symbol_2
Caption: Click here for additional data file
Genes (87): TNFRSF21, MXRA8, RACK1, BGLAP, TIMP3, RPS11, TYMP, FTH1, ACTG1, LAPTM4A, UBA52, ODAM, MNAT1, PLEKHG4, SPRR2A, SSR4, CD24, COL3A1, VIM, CALD1, CD63, CXCL1, SPRR2D, PTPRD, SPINT1, GCLC, HLA-B, DKK3, LAMB3, RPLP1, SCPEP1, LYZ, RPS14, ACTB, CTSB, GPC3, PLXNA3, AQP1, PITX2, XBP1, IL1RN, SSBP2, RPS29, SERPINB1, H3-3A, PDE4DIP, HSF4, FAU, POSTN, SAT1, MMP28, FRMD4A, C1S, COL1A1, COL16A1, GLUL, RPL36, RPS27, NUMA1, ODAPH, TNFAIP2, CD9, TNFSF10, ASPN, RPL27, METAP2, COL1A2, JCHAIN, SEC11C, RPS15A, RPL10, FTL, SVIL, KRT5, RPL3, CCNC, RPS6, EMP1, KRT19, RPS27A, SPRR1B, RPS16, PFDN5, S100A9, RPL18, RPL4, CTSL

Column: DataSheet1.csv--Symbol_3
Caption: Click here for additional data file
Genes (95): RPL30, RPL6, RPL35, MORF4L1, RPS10, HSPA8, RPL13A, RPL15, HMGN2, RPL39, RPL27A, RPS5, PCOLCE, UBB, TMSB10, HSP90AA1, NDUFB1, CLU, RPS3, LGALS3BP, BTF3, RPL13, NACA, AEBP1, S100A2, HNRNPA1, RPL41, RPS20, ATP5ME, RPL23, CCN1, TPT1, COX8A, RPL12, RPL31, RPL5, TMBIM4, RPL37A, RPL26, UBL5, RPL28, EEF1A1, TMSB4X, RPS8, OLFML3, HSP90AB1, CALR, RPSA, IFI16, SERPINH1, RPL14, EEF1G, RPL19, RPL24, EEF1B2, BGN, COX4I1, RPL10A, RPL21, CTNNB1, RPS17, C1R, RPS25, IFITM2, ATP5F1A, RPL22, NDRG1, MORF4L2, NME2, RPL8, NAP1L1, LUM, RPL38, FBLN1, FN1, RPL32, RPS15, RPL34, RPL7A, PPIA, RPS7, GAPDH, RPS13, MRPL33, CADM1, RPL18A, RPLP2, SERPINF1, RPS18, PRCP, TCIRG1, RPS4X, LDHA, RPLP0, RPL35A

Column: DataSheet1.csv--Symbol_4
Caption: Click here for additional data file
Genes (91): OXCT1, XPO1, IL6ST, TIMP1, COL14A1, DUT, RPL36A-HNRNPH2, SELENOP, RPS3A, ADAM12, SLC37A2, OLFML2B, RPL36A, MRPS27, PRSS23, COL11A1, IGFBP7, SLC9B2, CRYAB, DSC2, TGFB3, PPP1R3C, IBSP, RPS23, GNAI1, CST3, DSP, SERPINB5, RGS10, CXCL8, CTSK, DMKN, RPL37, S100A13, NPM1, IGFBP4, MTIF3, RARRES2, TBCA, A2M, PMP22, CA2, RPL9, CPXM1, YBX3, OST4, IGF2, RPS2, DSG3, KRT6A, RPS9, RPL11, TNC, IGSF10, SBSN, RPL29, RGCC, RPS12, LDHB, HEY1, CKB, CXCL12, RNASE1, CSTA, IGFBP3, KRT14, RPS24, KRT16, CDK4, FOS, MMP9, KRT17, IGFBP5, MMP13, PIK3C2A, CFD, IFITM1, ITSN1, RPL7, PRPF19, INTS10, LGALS7B, PPHLN1, STAT3, SMOC2, MRPL23, PRSS35, SLC40A1, MDK, DOCK6, EGR1

Column: DataSheet1.csv--Symbol_5
Caption: Click here for additional data file
Genes (82): RGS19, EPB41L1, TENM4, CLHC1, TLN2, FAH, MAP4K3, MCM3AP, KCNC4, SMIM19, PMEL, EREG, NEDD4L, CASKIN1, CHD2, MBP, KRT6B, EXOSC3, RNF170, RAD51D, KRT6C, SIK1, CSNK1G3, GRHL2, CCDC91, KRT3, CALB1, RELA, ELOVL6, S100B, YAF2, BBS7, PTGER4, ARMC8, TAC3, KRT76, AK2, CPNE3, KLK4, GPR171, AMTN, ZNF592, TGFA, DEFB124, PADI4, HBA1, LRIG3, KIAA1755, MT1G, TMCC1, ASPG, UIMC1, MPZ, ATP13A4, HBB, ABCF1, A2ML1, ACP5, C12orf42, KMT2B, NUF2, ARHGEF15, LZTS1, HBA2, SLITRK6, POGZ, THUMPD2, SLC1A6, TMPRSS11B, DNM1, SLC24A4, ARL11, FOSL1, METTL22, FOSB, PLP1, ZNF28, SPP1, GPR157, PTPN12, PLEKHG5, APOD
